Paper: PMC4406776
Source: Rummagene, which extracts columns of genes from supplementary tables. Genes are given as human symbols even where the study used another organism, and not in the table's order.

Column: v1.xml-Table_1-Symbol
Genes (6): PTGIS, ALOX12, ALOX15, PTGS2, PTGS1, CRP
